Gene lists read by software from the paper's tables and supplementary files (Rummagene). Names were converted to human gene symbols, whatever the organism studied; row order is not kept.

Genes (294): ACER1 ADAP2 ADRB3 ADTRP AFG1L AGAP9 ALPL AMDHD1 AMH AMZ1 ANKRD23 ANKRD34A ANXA3 AP3B2 APOL3 AQP10 AQP11 ARPC5 ATP5MF-PTCD1 ATP8A2 BARD1 BAZ2B BDKRB1 BICDL2 BIRC3 BIVM-ERCC5 BMP4 BMP8A BRINP2 BRIP1 BUB1B C11orf65 C11orf71 C18orf32 C1QTNF4 C21orf91 C9orf72 CASKIN1 CASP1 CATSPERE CCDC142 CCNA2 CCT6B CD79A CDCP1 CDS1 CDX2 CENPU CEP290 CEP55 CFAP20DC CFAP70 CHI3L2 CHMP4C CHP1 CHRDL1 CHRDL2 CHRNA1 CHRNE CKLF-CMTM1 CLCNKB CLDN1 CNFN CNTNAP2 COL5A3 CORO7-PAM16 CRACD CRACR2A CTNND2 CWF19L2 CYP7B1 DCLK1 DCLRE1B DDX60L DEPDC1 DEPDC1B DES DHRS2 DLGAP5 DOCK2 DPT DUSP18 DYNLRB2 DZANK1 E2F8 EBF1 EFNA4-EFNA3 EGFL6 EML6 ERCC6 ERFL ESPL1 FAM174B FAM184A FAM228A FAM47E-STBD1 FAT3 FBXL13 FBXL22 FBXO5 FERMT3 FIBCD1 FOLR3 FOXA1 FOXD2 FPGT-TNNI3K FZD5 GBP4 GCNT3 GLDC GLP2R GOLGA8M GORAB GP1BB GPBAR1 GPR37L1 GPR39 GPX3 GRAMD2A GRIA1 GTSE1 H1-4 HHEX HHIP HOXD4 IGFL3 IL1R2 IL20RB IL6 IQGAP3 IRF6 ITGA2 KCND3 KCNE3 KCNN4 KCTD20 KIAA0408 KIF14 KIF20A KIF4A KLC3 KLHL30 KRT81 LAT LBHD1 LPO LRRC17 LRRC8E LYLDT1 LYPD3 MACROD2 MAP1S MAPK10 MCM8 MDGA2 MKI67 MMP28 MMP7 MRFAP1 MRPL49 MT1A MTNAP1 MYCT1 MYEOV MYL2 MYO16 NCAPG NCAPG2 NECTIN4 NFIB NKX3-2 NLGN1 NPFFR2 NPHP3 NPPB NPR1 NRSN2 NUDT4 NUF2 NUSAP1 NYAP2 ODR4 OGDHL ONECUT2 ORC1 OXSM P2RX5 P2RY6 PALD1 PAQR6 PAXBP1 PCDH19 PCDH9 PCDHGB6 PDCD1LG2 PDE4B PEG10 PER3 PITPNM3 PITX3 PIWIL2 PKNOX2 PLEKHN1 PLXNA4 PNMA3 POU2F2 PRNP PROK1 PRR11 PSG5 PSME3 PTPN6 PTPRB RAB11FIP5 RAB27B RAB40A RAB6C RAB6D RAD51B RAD54L RANBP17 RBP7 RERG RHD RO60 RPRM S100A1 SAMD13 SAPCD2 SBSN SCN9A SCRG1 SCUBE2 SERPINA3 SERPIND1 SGK3 SGO1 SKIDA1 SLC11A1 SLC16A9 SLC29A2 SLC38A11 SLFN11 SLFN13 SLPI SMOC2 SOCS7 SOX9 SPAG5 SPRY1 STEAP1B SYT5 TAF7L TBC1D3D TBC1D8 TDG TGM1 THBD TLDC2 TLL1 TLL2 TM4SF19 TMC3 TMEM169 TMEM178B TMEM250 TMEM92 TMIE TMT1A TPK1 TRIM32 TRIM63 TUBB3 UCP3 VHL WDR5B XIAP XRCC2 YPEL2 ZBED6 ZC3H10 ZC3H12D ZGRF1 ZNF14 ZNF17 ZNF182 ZNF239 ZNF423 ZNF432 ZNF536 ZNF595 ZNF670 ZNF84 ZPLD1
Column: mmc4.xlsx-Sheet1-Table_S1_The_express_changes_of_all_508_DEGs_in_hPDLSCs_silenced_with_circ_0003072

Genes (298): ACER1 ADAP2 ADRB3 ADTRP AFG1L AGAP9 ALPL AMDHD1 AMH AMZ1 ANKRD23 ANKRD34A ANXA3 AP3B2 APOL3 AQP10 AQP11 ARPC5 ATP5MF-PTCD1 ATP8A2 ATRIP BARD1 BAZ2B BDKRB1 BICDL2 BIRC3 BIVM-ERCC5 BMP4 BMP8A BRINP2 BRIP1 BUB1B C11orf65 C11orf71 C18orf32 C1QTNF4 C21orf91 C9orf72 CASKIN1 CASP1 CATSPERE CCDC142 CCN4 CCNA2 CCT6B CD79A CDCP1 CDS1 CDX2 CENPU CEP290 CEP55 CFAP20DC CFAP70 CHI3L2 CHMP4C CHP1 CHRDL1 CHRDL2 CHRNA1 CHRNE CKLF-CMTM1 CLCNKB CLDN1 CNFN CNTNAP2 COL5A3 CORO7-PAM16 CRACD CRACR2A CTNND2 CWF19L2 CYP7B1 DCLK1 DCLRE1B DDX60L DEPDC1 DEPDC1B DES DHRS2 DLGAP5 DOCK2 DPT DUSP18 DYNLRB2 DZANK1 E2F8 EBF1 EGFL6 EML6 ERCC6 ERFL ESPL1 FAM174B FAM184A FAM228A FAM47E-STBD1 FAT3 FBXL13 FBXL22 FBXO5 FERMT3 FIBCD1 FOLR3 FOXA1 FOXD2 FPGT-TNNI3K FZD5 GBP4 GCNT3 GLDC GLP2R GOLGA8M GORAB GP1BB GPBAR1 GPR37L1 GPR39 GPX3 GRAMD2A GRIA1 GTSE1 H1-4 H3C3 HHEX HHIP HOXD4 IGFL3 IL1R2 IL20RB IL6 IQGAP3 IRF6 ITGA2 KCND3 KCNE3 KCNN4 KCTD20 KIAA0408 KIF14 KIF20A KIF4A KLC3 KLHL30 KRT81 LAT LBHD1 LPO LRRC17 LRRC8E LYLDT1 LYPD3 MACROD2 MAP1S MAPK10 MATR3 MCM8 MDGA2 MKI67 MMP28 MMP7 MRFAP1 MRPL49 MT1A MTNAP1 MYCT1 MYEOV MYL2 MYO16 NCAPG NCAPG2 NECTIN4 NFIB NKX3-2 NLGN1 NPFFR2 NPHP3 NPPB NPR1 NRSN2 NUDT4 NUF2 NUSAP1 NYAP2 ODR4 OGDHL ONECUT2 ORC1 OXSM P2RX5 P2RY6 PALD1 PAQR6 PAXBP1 PCDH19 PCDH9 PCDHGB6 PDCD1LG2 PDE4B PEG10 PER3 PITPNM3 PITX3 PIWIL2 PKNOX2 PLEKHN1 PLXNA4 PNMA3 POU2F2 PRNP PROK1 PRR11 PSG5 PSME3 PTPN6 PTPRB RAB11FIP5 RAB27B RAB40A RAB6C RAB6D RABL6 RAD51B RAD54L RANBP17 RBP7 RERG RHD RO60 RPRM S100A1 SAMD13 SAPCD2 SBSN SCN9A SCRG1 SCUBE2 SERPINA3 SERPIND1 SGK3 SGO1 SKIDA1 SLC11A1 SLC16A9 SLC29A2 SLC38A11 SLFN11 SLFN13 SLPI SMOC2 SOCS7 SOX9 SPAG5 SPRY1 STEAP1B SYT5 TAF7L TBC1D3D TBC1D8 TDG TGM1 THBD TLDC2 TLL1 TLL2 TM4SF19 TMC3 TMEM169 TMEM178B TMEM250 TMEM92 TMIE TMT1A TPK1 TRIM32 TRIM63 TUBB3 UCP3 VHL WDR5B XIAP XRCC2 YPEL2 ZBED6 ZC3H10 ZC3H12D ZGRF1 ZNF14 ZNF17 ZNF182 ZNF239 ZNF423 ZNF432 ZNF536 ZNF595 ZNF670 ZNF84 ZPLD1
Column: mmc4.xlsx-Sheet1-Unnamed_1

Paper: PMC11976600
